Paper: PMC2737477
Source: Rummagene, which extracts columns of genes from supplementary tables. Genes are given as human symbols even where the study used another organism, and not in the table's order.

Column: v1.xml-Table_III-Associated_gene
Genes (16): AP5M1, ATP11B, ATP13A3, CUL3, DENND5B, FBXW7, KDM4C, LARP4B, MEMO1, PARG, RBBP6, RIC1, SENP6, USP47, ZEB1, ZZZ3

Column: v1.xml-Table_VI-Gene
Genes (6): AANAT, BHLHE40, CRY1, DPYD, NPAS2, PER3
